Gene lists read by software from the paper's tables and supplementary files (Rummagene). Names were converted to human gene symbols, whatever the organism studied; row order is not kept.

Genes (13): ADAMTSL1, ADARB2, ASTN1, CACNA2D3, CDH12, CHRNA1, GABRG2, GRM7, HTR7, NF1, SLC17A8, SVEP1, ZNF555
Column: v1.xml-Table_1-Gene_symbol

Paper: PMC3604878
